Paper: PMC8202205 (part 7 of 10)
Gene lists read by software from the paper's tables and supplementary files (Rummagene). Names were converted to human gene symbols, whatever the organism studied; row order is not kept.

Column: NIHMS1706275-supplement-Table_S1.xlsx-Def_End_D4_GATA6-dependent-ENSEMBL
Caption: the differentiation process by an assay for transposase accessible chromatin with high-throughput sequencing (ATAC-seq) (**Table S1**)
Genes (2413): AADAT, AAGAB, AASDHPPT, ABCA1, ABCA6, ABCB5, ABCC4, ABCC8, ABCG1, ABHD4, ABI3BP, ABLIM3, ABR, ABTB3, ACACA, ACKR4, ACO1, ACOT12, ACOT7, ACSL3, ACTBL2, ACTL7B, ACTRT1, ACVR1, ACVR1C, ACVR2A, ACVR2B, ADAM12, ADAM28, ADAM7, ADAM9, ADAMTS15, ADAMTS18, ADAMTS19, ADAMTS6, ADAMTSL2, ADAR, ADAT2, ADCY1, ADCY8, ADD3, ADGRA3, ADGRB3, ADGRF1, ADGRG1, ADGRG4, ADGRG6, ADGRL1, ADGRL3, ADGRL4, ADGRV1, ADH1B, ADH5, ADPGK, ADRA1A, ADRA2A, ADRB2, AEBP2, AFAP1L1, AFAP1L2, AFF2, AFM, AGA, AGAP1, AGMO, AGPAT3, AGTPBP1, AGTR1, AHCYL2, AHNAK, AHSG, AICDA, AIMP1, AJAP1, AKAP11, AKAP12, AKAP13, AKAP19, AKIRIN2, AKR1B1, ALCAM, ALDH1A1, ALDH1A2, ALDH1L1, ALDH2, ALDH8A1, ALDOB, ALG10, ALG14, ALK, ALKAL2, ALOX5AP, ALPK1, AMBRA1, AMIGO3, AMN1, AMOTL1, AMOTL2, AMTN, ANGPT2, ANGPTL1, ANGPTL3, ANGPTL7, ANK2, ANK3, ANKDD1A, ANKFN1, ANKH, ANKMY2, ANKRD11, ANKRD2, ANKRD22, ANKRD30A, ANKRD31, ANKRD44, ANKRD46, ANKRD50, ANKRD55, ANKRD6, ANKS1A, ANKS1B, ANO10, ANO3, ANO4, ANO5, ANXA1, ANXA13, ANXA2, ANXA8L1, AOPEP, AP1S3, AP2A2, AP3B1, AP4S1, APBB1IP, APBB2, APCS, APLN, APOB, APOBEC3G, APOBEC4, APP, AQP1, ARAP2, ARB2A, ARFGAP3, ARFGEF2, ARG1, ARHGAP1, ARHGAP15, ARHGAP18, ARHGAP24, ARHGAP32, ARHGAP42, ARHGDIB, ARHGEF16, ARHGEF28, ARHGEF3, ARHGEF4, ARHGEF7, ARID1B, ARL4A, ARL5B, ARL6, ARL6IP6, ARMC3, ARMC6, ARPP21, ARRDC3, ARSI, ARV1, ARX, ASAP1, ASB5, ASB7, ASCC3, ASCL1, ASH2L, ASTN1, ATOH1, ATP10B, ATP11B, ATP12A, ATP1A1, ATP1B1, ATP23, ATP2B2, ATP2B4, ATP5F1A, ATP5MC3, ATP6V0A2, ATP6V1G1, ATP6V1G3, ATPAF2, ATRNL1, ATXN1, ATXN10, ATXN7L1, ATXN7L3B, AUTS2, AVL9, B3GALT2, BACH1, BACH2, BAIAP2L1, BANK1, BASP1, BATF3, BBOX1, BBS10, BBS9, BBX, BCAR1, BCAR3, BCAT1, BCHE, BCKDHB, BCL10, BCL2, BCR, BDH1, BEGAIN, BFSP1, BICDL1, BIN1, BIRC6, BLTP1, BLTP3B, BMAL1, BMERB1, BMP2, BMP4, BMP5, BMPER, BMPR1B, BNC1, BNIP3, BOC, BPNT2, BRAT1, BRINP1, BRINP2, BRINP3, BRSK2, BTBD3, BTBD7, BTBD9, BTC, BTG3, BUD13, C10orf90, C11orf71, C11orf87, C12orf42, C12orf75, C16orf78, C18orf54, C1D, C1GALT1, C1QL3, C1QTNF7, C1orf141, C1orf198, C1orf21, C1orf94, C3orf52, C4orf33, C4orf51, C5, C6orf118, C6orf89, C7, C8B, C8orf34, C8orf48, CA10, CA2, CA6, CA8, CACHD1, CACNA1B, CACNA1E, CACNA2D1, CACNA2D3, CACNB2, CACNG4, CACUL1, CADM1, CADM2, CADPS2, CALCRL, CALD1, CAMK2D, CAMKK2, CAMTA1, CAPN2, CAPS2, CASD1, CASK, CASQ2, CAVIN4, CBLB, CBLN2, CCBE1, CCDC112, CCDC12, CCDC125, CCDC150, CCDC175, CCDC178, CCDC179, CCDC186, CCDC196, CCDC197, CCDC25, CCDC34, CCDC73, CCDC85A, CCDC85C, CCDC88B, CCDC90B, CCDC93, CCK, CCKAR, CCKBR, CCL20, CCL25, CCN3, CCN4, CCNE2, CCNG1, CCNH, CCPG1, CCSER2, CD160, CD226, CD28, CD47, CD83, CDC40, CDC42EP1, CDC42EP3, CDC73, CDH10, CDH11, CDH18, CDH2, CDH20, CDH6, CDH7, CDH8, CDH9, CDHR3, CDIN1, CDK14, CDK15, CDK18, CDK2AP1, CDK6, CDKAL1, CDKL4, CDKN2AIP, CDKN3, CDO1, CDRT4, CDYL, CELA3B, CELF2, CEMIP2, CENPC, CENPE, CENPW, CEP135, CEP164, CEP19, CEP44, CEP78, CERKL, CERS3, CETN1, CFAP20DC, CFAP299, CFAP300, CFAP410, CFAP418, CFAP58, CFAP61, CFAP77, CFLAR, CGGBP1, CGNL1, CHAD, CHD2, CHD3, CHD7, CHL1, CHML, CHRM2, CHRM3, CHST1, CHST15, CHST4, CHSY3, CIMIP1, CIMIP6, CLASP1, CLDN17, CLDN3, CLEC14A, CLEC16A, CLEC2L, CLIC5, CLMN, CLPTM1L, CLSTN2, CLU, CLVS1, CLVS2, CLXN, CMTM3, CNBD1, CNOT12, CNOT2, CNOT6L, CNTN1, CNTN3, CNTN4, CNTN5, CNTNAP3B, CNTNAP4, CNTNAP5, COBL, COL11A1, COL12A1, COL14A1, COL19A1, COL1A2, COL22A1, COL24A1, COL4A1, COL4A4, COL4A6, COL6A3, COL6A5, COL6A6, COL8A1, COL9A1, COLEC12, COMMD10, COMMD8, COMMD9, COP1, COX16, COX7B2, COX7C, CPA1, CPA5, CPA6, CPAP, CPD, CPED1, CPLANE1, CPNE4, CPNE7, CPNE8, CPO, CPQ, CPSF4L, CPSF6, CPXCR1, CRABP1, CRACD, CRADD, CRBN, CREB5, CREG1, CRH, CRHBP, CRHR1, CRIP3, CRISP2, CRISPLD1, CROCC, CRYAA, CRYBB1, CRYBG1, CSMD1, CSMD3, CSNK1A1L, CSNK1D, CSNK2A3, CSPP1, CSRP1, CST2, CST7, CSTPP1, CT45A3, CTDSP2, CTNNA2, CTNNB1, CTNND2, CTSL, CTSO, CTTNBP2, CTXN3, CWF19L2, CWH43, CXCL2, CXXC4, CYFIP1, CYLC2, CYP19A1, CYP26A1, CYP26B1, CYP27A1, CYP2C18, CYP2D6, CYP2E1, CYP2R1, CYP2S1, CYP3A43, CYP7B1, CYRIA, CYTIP, CYYR1, DAAM1, DAAM2, DAB1, DAB2, DACH1, DACT1, DAOA, DAP, DAZL, DBN1, DCC, DCDC1, DCLK2, DCN, DCSTAMP, DCX, DDHD1, DDX1, DDX18, DDX47, DDX60L, DEFB112, DEMA1, DENND1A, DENND2A, DENND2B, DENND2C, DENND5A, DEPDC1B, DERA, DGKB, DHFR, DHFR2, DHX35, DHX57, DHX9, DIAPH3, DICER1, DIP2C, DIPK2A, DIPK2B, DIRAS2, DKK1, DKK2, DLG1, DLG5, DLGAP1, DLST, DLX2, DMAC1, DMD, DMRT2, DNAH14, DNAH5, DNAH9, DNAJC10, DNHD1, DNMBP, DOCK10, DOCK4, DOCK8, DOK5, DOK6, DPF3, DPP10, DPP4, DPP6, DPPA5, DPYS, DRC3, DRD2, DSEL, DST, DTNA, DTNBP1, DTWD2, DUSP10, DUSP26, DUSP4, DUSP5, DUSP6, DYNC2H1, DYRK2, DYSF, E2F3, E2F7, EBF1, EBF2, EBF3, EBLN2, ECHDC3, ECI2, ECM2, EDA, EDEM3, EDIL3, EDN3, EEF1G, EEF2KMT, EFCAB13, EFNA5, EFR3A, EGFL7, EGFR, EGR3, EHD3, EIF2AK1, EIF2AK3, EIF2S2, EIF4A2, EIF4E, EIPR1, ELAVL2, ELAVL4, ELF1, ELL2, ELMO1, ELOVL5, EMB, EML1, EML5, EMP1, ENDOV, ENPEP, ENPP2, ENTHD1, ENTREP2, EOMES, EPAS1, EPB41, EPB41L2, EPB41L5, EPC2, EPCAM, EPHA3, EPHA4, EPHA6, EPHA7, EPHB1, EPM2A, EPS8L2, ERC2, ERCC4, ERCC6L2, ERG28, ERGIC1, ERICH3, ERN2, ERRFI1, ESR1, ESRRG, ETAA1, ETNK1, ETS1, ETS2, ETV1, ETV3, EVC, EXOC2, EXOC5, EXPH5, EXT1, EXTL2, EXTL3, EYA1, F3, FABP5, FABP6, FAF1, FAM110C, FAM133A, FAM135B, FAM13A, FAM161A, FAM169A, FAM170A, FAM180A, FAM181B, FAM209B, FAM222A, FAM234B, FAM241A, FAM47B, FAM81B, FAM9B, FAN1, FAP, FARP1, FAT3, FBH1, FBN2, FBXL17, FBXL4, FBXL7, FBXO17, FBXO33, FBXO34, FBXO39, FBXO4, FBXW11, FBXW12, FBXW7, FCRL5, FER, FERMT1, FEZ2, FGD6, FGF12, FGF13, FGF14, FGF16, FGF2, FGF7, FGFR1, FGFR2, FHIT, FHL1, FHL5, FHOD3, FIBIN, FIGN, FIGNL1, FKBP1A, FLG2, FLNB, FLRT2, FLRT3, FMN2, FMOD, FN1, FNDC1, FNDC9, FOXA2, FOXC1, FOXE1, FOXG1, FOXI2, FOXI3, FOXP1, FOXP2, FOXQ1, FRG1, FRMD4A, FRMD5, FRRS1, FRS2, FRY, FRYL, FSCB, FSHR, FSIP1, FSIP2, FSTL4, FSTL5, FTMT, FTO, FYB1, FZD1, FZD5, FZD8, G2E3, GABRA6, GABRB1, GABRG1, GABRG2, GABRG3, GAD2, GADD45B, GADL1, GALC, GALK2, GALNT10, GALNT14, GALNT2, GALNT7, GALNTL6, GAP43, GAREM2, GARIN1B, GARIN6, GAS1, GASK1B, GATA3, GATA4, GATB, GBA3, GBE1, GBX2, GC, GCA, GCFC2, GCLM, GCNT1, GDAP1L1, GDF11, GDPD4, GFRA1, GFRA2, GFRA3, GGPS1, GHITM, GIMAP6, GIN1, GJA1, GJB5, GJD2, GLDC, GLIPR2, GLIS3, GLP2R, GLRA1, GLRB, GLRX2, GLRX3, GLS, GLT1D1, GLYCTK, GMCL1, GMPR, GNAL, GNAT3, GNB1, GNB3, GNG4, GNGT1, GNLY, GNPTAB, GOLIM4, GOLM1, GORAB, GPALPP1, GPAM, GPAT3, GPATCH2L, GPC1, GPCPD1, GPD2, GPHB5, GPM6A, GPM6B, GPR137B, GPR141, GPR156, GPR15LG, GPR161, GPR26, GPR31, GPR37, GPR88, GPX7, GRAMD2B, GREB1, GREB1L, GRIA1, GRIA3, GRIA4, GRID2, GRIK2, GRIN2A, GRIP1, GRIP2, GRM3, GRM7, GRM8, GRPR, GRXCR1, GSC, GSE1, GSG1, GSN, GSTO2, GTF2I, GUCA1C, GUCY1A1, GUCY1B1, GUCY2D, GULP1, GYPA, GYPC, GYPE, H1-1, H3-4, HAAO, HABP2, HACD4, HAPLN1, HAPSTR1, HAS2, HAUS4, HCCS, HCN1, HCN2, HCRTR2, HDAC9, HDGFL1, HERPUD2, HEXB, HGF, HHAT, HHLA1, HIF3A, HINT1, HIVEP2, HIVEP3, HLA-B, HMBOX1, HMGA1, HMGB4, HMGCS2, HNF1B, HNF4G, HNMT, HOXB1, HOXD3, HPGD, HS1BP3, HS2ST1, HS3ST1, HS3ST2, HS3ST3A1, HS3ST4, HS3ST5, HS6ST1, HS6ST3, HSD17B4, HSPA8, HSPH1, HTATIP2, HTR1A, HTR1B, HTR1D, HTR1E, HTR1F, HTR2A, HUS1B, HYDIN, HYI, ICA1, ICE1, IFNG, IFNGR1, IFT56, IFT70B, IFT81, IGFBP3, IGFBP7, IGSF21, IGSF6, IKZF2, IL15, IL1RAP, IL1RAPL1, IL1RN, IL2, IL20RA, IL33, IL36R, IL5RA, IL7, IL7R, ILDR1, IMPA1, IMPG2, INCENP, INO80D, INPP4A, INPP4B, INSM1, INVS, IPMK, IPO8, IQCF5, IQSEC1, IRAK1BP1, IRS2, IRX1, ISG20, ISL1, ISOC1, ISX, ITGA1, ITGA3, ITGA6, ITGA9, ITGAD, ITGAV, ITGB6, ITGBL1, ITIH6, ITK, ITLN1, ITPR1, ITPRID1, IZUMO1R, IZUMO3, JADE1, JAK1, JAM2, JAML, JARID2, JAZF1, JCAD, JMJD1C, JMY, JUN, KANSL1, KARS1, KATNIP, KBTBD8, KCNA1, KCNAB1, KCNB2, KCNC2, KCNG1, KCNH2, KCNH8, KCNIP4, KCNJ3, KCNK10, KCNK2, KCNMA1, KCNMB2, KCNN2, KCNQ5, KCNS3, KCNT2, KCNU1, KCNV1, KCNV2, KCTD16, KCTD8, KDM4C, KDM5D, KHDRBS2, KHDRBS3, KIAA0040, KIAA1328, KIDINS220, KIF13A, KIF13B, KIF16B, KIF21B, KIF26B, KIF2B, KIF3B, KIF4B, KIF5C, KIRREL1, KIRREL3, KLF4, KLF5, KLF6, KLF7, KLHDC7A, KLHL14, KLHL29, KLHL32, KLHL4, KLRC1, KPLCE, KRABD3, KRAS, KRR1, KRT73, KRTAP19-8, KRTDAP, KYNU, LAMA1, LAMA2, LAMP5, LARGE1, LAYN, LCE1C, LCLAT1, LDLRAD3, LEFTY2, LEMD3, LGALSL, LGI1, LGR5, LGSN, LHFPL2, LHFPL6, LHX1, LHX5, LHX8, LHX9, LIMCH1, LINGO2, LIPF, LIX1, LMNTD1, LMO3, LMO7, LMX1A, LMX1B, LNX2, LOXHD1, LPAR1, LPAR3, LRAT, LRATD1, LRATD2, LRBA, LRCH1, LRFN2, LRFN5, LRIG1, LRIG3, LRMDA, LRP12, LRP1B, LRP2, LRP6, LRRC17, LRRC36, LRRC3B, LRRC43, LRRC4C, LRRC66, LRRC7, LRRC74A, LRRC8B, LRRCC1, LRRIQ3, LRRK1, LRRK2, LRRN3, LRRTM1, LRRTM4, LRTM1, LSAMP, LY6K, LYNX1, LYPD1, LYPD2, LYPD6, LYPD6B, LYPLAL1, LYSMD2, LYST, LYZL1, LYZL4, MAB21L2, MAB21L3, MACROD2, MACROH2A1, MACROH2A2, MADD, MAF, MAFB, MAGEB18, MAGEB2, MAGEF1, MAGI1, MAL2, MAML3, MAN2A1, MANEA, MAP3K1, MAP3K13, MAP3K14, MAP3K21, MAP3K7, MAP4, MAP4K3, MAPK10, MAPKAP1, MARCHF10, MARCHF11, MARCHF3, MARCHF4, MARCKS, MAST4, MAT2B, MATN2, MB21D2, MBD2, MBD3, MBD4, MBL2, MBNL2, MC2R, MC5R, MCC, MCF2L2, MCTP1, MCTP2, MDFIC, MDGA2, MDH1, MED12L, MED6, MEF2C, MEGF9, MEIS2, MESD, METTL15, METTL4, MEX3B, MFGE8, MGA, MGAM, MGAM2, MGAT3, MGAT4C, MGMT, MGST2, MIB1, MICAL2, MICALL1, MIER3, MINDY3, MINDY4, MIS18BP1, MITF, MKI67, MKRN1, MLANA, MLLT10, MLNR, MLPH, MMADHC, MMD, MME, MMEL1, MMP16, MMP19, MMUT, MOCS1, MON1B, MORC4, MORF4L2, MOSMO, MOSPD2, MPP7, MPRIP, MPZL1, MRGPRX1, MRGPRX2, MRM1, MROH5, MRPL1, MRPL32, MRPL33, MRPS23, MRPS30, MRPS9, MS4A13, MSANTD1, MSH6, MT3, MTCL1, MTFR2, MTHFD1L, MTHFD2L, MTM1, MTMR14, MTMR7, MTNR1B, MTSS1, MTUS2, MUC13, MUC20, MUC5B, MUSK, MVB12B, MXI1, MYB, MYC, MYCN, MYEOV, MYL2, MYLK, MYO16, MYO18B, MYO1B, MYO3B, MYO5B, MYOF, MYOM3, MYSM1, MYT1L, MYZAP, NAA60, NAALADL2, NAF1, NALCN, NALF1, NAV2, NAV3, NBAS, NBPF9, NCEH1, NCMAP, NCOA1, NCOA2, NDFIP1, NDRG1, NDST1, NDST2, NDST3, NDST4, NDUFAF5, NEB, NEBL, NECTIN1, NECTIN3, NECTIN4, NEGR1, NEK10, NEK2, NELL1, NENF, NES, NEURL1B, NEURL3, NFAM1, NFATC1, NFIA, NFYB, NGFR, NHLRC3, NHS, NHSL3, NIBAN2, NIPAL2, NKAIN2, NKAIN4, NKX2-2, NLGN1, NLK, NLN, NMBR, NMUR2, NOAZFP, NOCT, NOG, NOS1AP, NOVA1, NOX3, NPAS3, NPEPPS, NPPB, NPSR1, NPVF, NPY, NR0B2, NR1H4, NR1I2, NR2F2, NR3C1, NR3C2, NR4A2, NR4A3, NR5A2, NRCAM, NRG2, NRG3, NRG4, NRIP1, NRN1, NRXN1, NRXN3, NSD1, NSG2, NSMAF, NT5C1B, NT5DC3, NT5E, NTM, NTRK2, NTS, NUAK1, NUBPL, NUDT19, NUF2, NUMB, NUP35, NXN, NXPH1, OAT, OCA2, OCIAD2, OLIG3, OMA1, ONECUT1, OPCML, OR10P1, OR10Z1, OR1M1, OR2Y1, OR4C13, OR4C46, OR51A2, OR52A5, OR5C1, OR5D14, OR5T1, OR6B3, OR6S1, OR6Y1, OR9G4, ORC4, OSBPL3, OSBPL5, OSMR, OSTF1, OTOL1, OTOR, OTUD1, OTUD4, OTUD7A, OXCT1, OXGR1, OXTR, P2RY1, PABIR1, PABIR2, PABPC1, PABPC4L, PABPC5, PACSIN2, PAFAH2, PAG1, PAK1, PAK5, PALLD, PALM2AKAP2, PAMR1, PAN3, PAPOLA, PAPPA, PAPPA2, PAPSS1, PAQR5, PAQR8, PARD3B, PARM1, PARP4, PARVB, PATJ, PAX1, PAX2, PAX6, PAX8, PBX1, PCARE, PCCA, PCDH10, PCDH15, PCDH18, PCDH19, PCDH20, PCDH7, PCDH9, PCF11, PCLO, PCMTD1, PCNX2, PCSK2, PCSK5, PDCD10, PDCD6IP, PDE1C, PDE3A, PDE3B, PDE4B, PDE4DIP, PDE5A, PDE6G, PDE7A, PDE7B, PDE8B, PDE9A, PDGFC, PDGFRA, PDGFRL, PDHA2, PDIA5, PDIA6, PDLIM1, PDLIM5, PDSS1, PDZRN3, PEF1, PEX2, PEX7, PFDN1, PFDN4, PFKP, PGAP1, PGCKA1, PGM3, PHACTR2, PHB1, PHETA1, PHF14, PHF2, PHF3, PHF8, PHLDA1, PHLDB2, PHOX2B, PHYHIPL, PICALM, PID1, PIEZO2, PIK3C2G, PIK3C3, PIK3CA, PIK3R1, PIK3R4, PIK3R6, PIKFYVE, PIRT, PITRM1, PKD1L2, PKHD1, PKIA, PKIB, PKNOX1, PKNOX2, PKP2, PLA2G4A, PLB1, PLCB1, PLCL1, PLCXD3, PLCZ1, PLEK2, PLEKHA6, PLEKHA7, PLEKHD1, PLEKHG6, PLEKHG7, PLEKHM2, PLEKHM3, PLG, PLK2, PLLP, PLN, PLOD2, PLPP3, PLPP4, PLPPR1, PLPPR4, PLSCR2, PLSCR5, PLXDC2, PLXNA1, PLXNA2, PLXNA4, PLXNC1, PMAIP1, PMFBP1, PMPCB, PNLDC1, PNLIP, PNOC, PNRC1, PODN, PODXL, POF1B, POFUT3, POGK, POM121L12, POT1, POTED, POU1F1, POU2F3, POU3F2, POU4F1, PPARGC1A, PPDPFL, PPEF1, PPFIA2, PPFIBP1, PPM1L, PPP1R12A, PPP1R12B, PPP1R3A, PPP1R9A, PPP2R3C, PPP3CA, PPP4R3B, PRAG1, PRDM1, PRDM13, PRDM2, PRDM9, PREX1, PRICKLE1, PRIM2, PRIMA1, PRKCA, PRKCB, PRKCH, PRKCQ, PRKD3, PRKN, PRKRA, PRLHR, PRLR, PRMT6, PRNP, PROK2, PROX1, PRR16, PRR20D, PRR20E, PRR32, PRR5-ARHGAP8, PRR5L, PRRC1, PRRT1, PRRT4, PRSS23, PSAT1, PSD2, PSD3, PSEN1, PSMD12, PTBP2, PTCH1, PTCHD4, PTDSS1, PTGER3, PTGER4, PTH2R, PTHLH, PTPN14, PTPRB, PTPRD, PTPRG, PTPRH, PTPRJ, PTPRM, PTPRT, PTPRZ1, PUM1, PVALB, PXDNL, PYCR2, PYDC2, PYROXD1, QKI, QPCT, RAB11FIP1, RAB11FIP2, RAB27B, RAB31, RAB38, RAB39B, RAB3GAP2, RAB3IP, RABGAP1L, RAD51AP2, RAD51B, RAD54L, RAD54L2, RAG2, RAI14, RALGAPA2, RANBP9, RAP1GDS1, RAPGEF2, RARB, RASEF, RASGEF1B, RASGRF1, RASGRF2, RASGRP1, RASSF10, RBFOX1, RBFOX3, RBM19, RBM43, RBMS1, RBMS3, RBMY1J, RBPMS, RBPMS2, RCAN1, RCAN2, RCBTB1, RCN1, REG3G, RELL1, RELN, RERE, RERGL, RESF1, REV1, RFC3, RFX6, RGL1, RGMA, RGMB, RGPD3, RGS1, RGS13, RGS17, RGS18, RGS2, RGS21, RGS3, RGS5, RGS6, RGS7, RGS7BP, RHBDL3, RHOB, RIMS1, RIMS2, RIN3, RIOK2, RIPK2, RIPPLY2, RNASEL, RND3, RNF122, RNF139, RNF152, RNF213, RNF217, RNF32, RNGTT, RNLS, ROBO1, ROBO2, ROCK1, ROR1, ROR2, RORB, RORC, RPA4, RPAIN, RPIA, RPL7, RPN1, RPRM, RPS27A, RPS29, RPS3A, RPS6KA3, RPS6KA6, RRAS2, RREB1, RRP15, RSKR, RSL1D1, RSPH1, RSPO2, RSPO3, RSRC1, RTL4, RTL6, RTP1, RTTN, RUBCNL, RUNX1T1, RYBP, RYR2, RYR3, S100A2, S100A6, S100G, SACK1A, SACK1H, SALL3, SAMD3, SAMD4A, SATB1, SATB2, SAXO2, SAXO4, SCAF8, SCAMP1, SCAND3, SCART1, SCD, SCEL, SCG2, SCGB3A2, SCMH1, SCN2A, SCN5A, SCN7A, SCN8A, SDC3, SDHAF3, SDK1, SDSL, SEC13, SEC61B, SEL1L, SEL1L3, SELENOW, SEM1, SEMA3C, SEMA3D, SEMA3E, SEMA3F, SEMA6A, SEMA6B, SEMA6D, SEPTIN14, SERBP1, SERGEF, SERPINB7, SERPINE2, SERPINH1, SESTD1, SETBP1, SETD5, SETMAR, SEZ6L, SFRP5, SGCD, SGCE, SGCZ, SGIP1, SH2B2, SH2D1A, SH2D1B, SH2D6, SH3BGRL, SH3GL2, SH3PXD2A, SH3YL1, SHCBP1L, SHF, SHH, SHISA9, SHISAL2B, SHROOM3, SHTN1, SIDT1, SIL1, SIN3B, SINHCAF, SIPA1L1, SIPA1L2, SIX1, SIX3, SKOR2, SKP2, SLAIN1, SLC10A2, SLC12A2, SLC12A8, SLC13A4, SLC16A7, SLC17A5, SLC1A2, SLC1A3, SLC22A1, SLC22A11, SLC22A15, SLC22A23, SLC22A5, SLC24A2, SLC25A26, SLC28A3, SLC2A1, SLC2A14, SLC2A3, SLC2A9, SLC35A1, SLC35A3, SLC35D1, SLC35F3, SLC35F4, SLC36A4, SLC38A11, SLC38A2, SLC39A10, SLC39A14, SLC39A8, SLC40A1, SLC44A1, SLC4A3, SLC4A4, SLC4A7, SLC6A15, SLC6A4, SLC6A6, SLC7A8, SLC8A1, SLC8A3, SLC9A4, SLC9A5, SLC9A9, SLC9C2, SLCO1B1, SLCO3A1, SLCO4C1, SLCO6A1, SLF1, SLFN12, SLIT2, SLIT3, SLITRK1, SLITRK6, SLN, SLX4IP, SMAD2, SMAD3, SMAD6, SMAD9, SMAP1, SMAP2, SMARCA2, SMARCAD1, SMC2, SMC6, SMG6, SMIM15, SMIM18, SMIM21, SMIM24, SMIM30, SMIM8, SMNDC1, SMOC2, SMYD2, SMYD3, SNAI3, SNRPG, SNRPN, SNTB1, SNTG1, SNX13, SNX16, SNX24, SNX29, SNX30, SNX7, SORBS1, SORBS2, SORCS1, SORCS3, SORL1, SOX1, SOX11, SOX14, SOX17, SOX4, SOX6, SOX9, SP4, SPAAR, SPACA1, SPACA9, SPAG16, SPAG17, SPART, SPATA12, SPATA13, SPATA16, SPATA18, SPATA24, SPATS2L, SPDL1, SPEF2, SPIN4, SPINK2, SPINT3, SPMAP1, SPMIP3, SPMIP7, SPOCD1, SPOCK1, SPOCK3, SPON1, SPRED2, SPRR1B, SPRR4, SPSB1, SPTLC3, SQOR, SRC, SREK1, SRGAP3, SRPK2, SSBP3, SSPN, SSR3, SSTR2, ST14, ST18, ST3GAL1, ST3GAL6, ST6GAL2, ST6GALNAC3, ST6GALNAC5, ST8SIA2, ST8SIA4, ST8SIA6, STAC, STAG1, STAM2, STARD13, STARD8, STARD9, STAT4, STC1, STEAP4, STIM2, STK17A, STK17B, STK26, STK31, STK35, STK38, STK38L, STMN2, STPG2, STRIT1, STRN, STS, STX7, STX8, STXBP5L, STYXL2, SUCLA2, SUCLG1, SUCLG2, SUGCT, SUGP2, SULT1A1, SULT1E1, SUPT3H, SV2B, SVIL, SYBU, SYCE1L, SYK, SYNDIG1, SYNDIG1L, SYNE1, SYNJ2, SYT1, SYT4, SYT6, SYTL2, TAAR2, TAAR8, TAC4, TACC2, TACO1, TACR3, TACSTD2, TAF2, TAF4B, TAFA2, TAFA5, TAGAP, TAL2, TANC1, TANC2, TAS2R1, TAS2R16, TAS2R7, TATDN1, TBC1D1, TBC1D14, TBC1D22B, TBC1D4, TBCA, TBCEL, TBL1X, TBL1XR1, TBPL1, TBX18, TBX5, TBXAS1, TCERG1L, TCF4, TCF7L1, TCF7L2, TCHHL1, TDRD3, TDRD7, TECRL, TEKT5, TENM2, TENM3, TENM4, TENT5A, TENT5D, TERF1, TESPA1, TET1, TEX10, TEX13A, TEX13C, TEX29, TEX35, TEX47, TF, TFAP2C, TFCP2L1, TFEC, TFG, TFPI, TGFB1I1, TGFBR1, TGFBR2, TGIF1, TGM3, THBS2, THEMIS, THNSL2, THSD7B, THUMPD3, TIAM1, TIMM44, TINAG, TJP1, TKT, TLE1, TLE3, TLR4, TM4SF18, TM6SF1, TMA16, TMC1, TMC2, TMCC3, TMCO1, TMED10, TMEM100, TMEM115, TMEM121B, TMEM132D, TMEM135, TMEM144, TMEM150C, TMEM158, TMEM163, TMEM182, TMEM200A, TMEM212, TMEM222, TMEM229A, TMEM232, TMEM233, TMEM244, TMEM245, TMEM260, TMEM266, TMEM273, TMEM37, TMEM38B, TMEM40, TMEM47, TMEM65, TMEM72, TMEM86A, TMEM94, TMPRSS11B, TMPRSS11E, TMPRSS15, TMSB4Y, TMTC1, TMTC2, TMX3, TNC, TNFAIP3, TNFAIP8, TNFRSF8, TNFSF11, TNFSF13B, TNFSF18, TNP1, TNR, TNRC6A, TNRC6B, TNS1, TNS3, TOP1, TOP2B, TOP3B, TOP6BL, TOPAZ1, TOX, TP53TG3B, TPCN2, TPK1, TPM1, TPO, TPRA1, TPTE, TRABD2B, TRAF3, TRAK1, TRAM1L1, TRAM2, TRAPPC9, TRDN, TRIB1, TRIB2, TRIL, TRIM16, TRIM25, TRIM36, TRIM42, TRIM54, TRIM55, TRIM64C, TRIM71, TRIO, TRMT9B, TRPA1, TRPC4, TRPC7, TRPM3, TRPM6, TRPS1, TSC22D2, TSEN2, TSHZ3, TSLP, TSN, TSPAN18, TSPAN8, TSPYL6, TTC1, TTC29, TTC8, TTLL9, TTR, TTYH3, TUBB6, TUBE1, TUSC1, TWIST1, TWIST2, TXK, TYRP1, UBASH3B, UBE2E2, UBE2G2, UBE2H, UBE2QL1, UBE2W, UBE3D, UBE4A, UBR5, UCHL5, UFL1, UFM1, UGGT2, UGT2B15, UGT2B28, UGT3A2, UGT8, UNC13B, UNC50, UNC5CL, UNC5D, UNC79, UNC93A, UPF3A, UPP1, UQCRB, USH2A, USP15, USP24, USP25, USP34, USP45, USP46, USP9X, UTP14C, UTP18, UTRN, UTS2, VAC14, VANGL1, VASH1, VAV3, VCAN, VCX, VDAC1, VEGFA, VEPH1, VEZT, VGLL4, VIL1, VILL, VIM, VIPR2, VPS13D, VPS37C, VPS54, VRK1, VRK2, VSTM2L, VSTM5, VWA2, VWA3B, VXN, WARS2, WASF3, WDFY4, WDR11, WDR26, WDR44, WDR6, WDR64, WDR72, WDR88, WFDC2, WLS, WNT4, WNT5B, WNT7A, WSCD2, WWOX, XPNPEP1, XPO4, XPR1, XRCC4, XRN1, XYLT1, XYLT2, YAE1, YEATS4, YES1, YPEL2, YPEL5, YTHDC1, YWHAH, YWHAZ, ZBBX, ZBED2, ZBTB20, ZBTB38, ZBTB40, ZBTB47, ZC2HC1B, ZC3HAV1, ZCCHC13, ZCCHC24, ZDHHC17, ZFAT, ZFHX2, ZFHX4, ZFP36L2, ZFPM2, ZFYVE28, ZHX2, ZIC3, ZMAT1, ZMYND11, ZNF169, ZNF175, ZNF217, ZNF219, ZNF251, ZNF273, ZNF326, ZNF365, ZNF385D, ZNF438, ZNF468, ZNF488, ZNF516, ZNF521, ZNF592, ZNF608, ZNF609, ZNF611, ZNF621, ZNF622, ZNF655, ZNF703, ZNF768, ZNF90, ZNRF3, ZPLD1, ZRANB3, ZSWIM4, ZXDA, ZYX
